Gene lists read by software from the paper's tables and supplementary files (Rummagene). Names were converted to human gene symbols, whatever the organism studied; row order is not kept.

Genes (12): EIF3B COPA TARS1 UQCRC1 HK1 IGF2BP3 RPL5 IGF2BP1 PRMT1 BUB3 MARS1 IGF2BP2
Column: 41419_2022_5488_MOESM3_ESM.xlsx-Sheet1-12_proteins_screened_out_Unique_peptides_2_both_in_LC-MS_1_and_LC-MS_2
Caption: and 12 proteins bound to circPLIN2 were screened (Fig. 4B, C and Supplementary Table **3**)  Supplementary Table 3

Genes (170): PTPMT1 TAF15 FAM162A ACP1 DCTN2 STX12 SCAMP2 MTERF3 VIM RTN4 TMEM109 MTCH2 RPS21 FNDC3B TALDO1 GTF2I RABL6 CHCHD3 FKBP3 LIN7A HSPH1 SLC3A2 CAPRIN1 THRAP3 PSME1 RPL22L1 MTDH RPS28 SERPINH1 PPIF RPLP2 PDAP1 FLNA ATP5F1D SCP2 POLR1C LMAN2 ARF3 VAMP1 IDH1 SRSF7 RCC1 FKBP1A HEXIM1 SAR1A NAA15 MAGED2 RPL38 SLC25A13 SNU13 SRSF2 DNAJC8 LTF PRMT8 EEF1E1 DEFA1 COX6B1 UFC1 COA3 GRWD1 MATR3 HNRNPDL HDGF LYZ RPL35A RPS27 NASP TUBB2B DDRGK1 TIMCC UBA2 SRSF4 ELANE BZW2 C1QBP PGRMC1 UQCRHL SNRPD2 MYL6B RPL35 PSMB1 TXNDC17 PPP2CB NDRG1 NMT1 ACTR3 ATXN2L LMNA HINT1 NUDT1 CLIC4 MOB1B MARCKS PTGR1 TUBB4B ERH SARNP G3BP2 MRPL12 MAT2B EEF1D PCBP2 LMNB1 SOD1 ERAP1 S100A6 TMX1 GALK1 HYOU1 RPS12 ALDH2 NUMA1 COX6C MRPL17 LMNB2 ATP5ME RPL19 ETF1 DDX17 ACAT1 NAP1L4 TKT RPL30 COX4I1 PSAT1 PTMA GATAD2A SLC25A11 SLIRP CYB5R3 CDC42 GSN SKP1 GDI1 RPL39 GSTT4 CDC37 RPS15A PPA2 SOD2 NDUFS5 ARHGDIA ARHGAP1 HDGFL2 TBCA GNS TPM3 H2BC11 PHF5A ZNF217 STAU1 RHOC MRPS34 SNTB2 RPL9 SMC2 TDRD5 PSMC2 EIF4G2 CHMP4B L1CAM PARK7 PSMA7 ZNRD2 RNF2 ARPC4 TMA16 RPL13A DDTL SPTBN2
Column: 41419_2022_5488_MOESM20_ESM.xlsx-Sheet_1-Only_MS-Vector
Caption: Supplementary LC-MS Results_Venn diagram_2

Genes (209): SNW1 CYC1 PRPF19 NOP56 KLHDC4 BUB3 SRRT SRSF3 PYGL DDX3X ORM1 EPB41L3 RTN3 QNG1 ZYX SF1 PABPC4 SDHA RPL7 NSF GCN1 RFC5 PAXBP1 RPL5 SSRP1 CSE1L NUP205 TMEM198 TFIP11 TBCB HMGCS1 DHX30 TWF1 CDK11B GAR1 PDIA5 EIF1AY DNAJA1 EIF3L GARS1 PRMT1 AP2M1 NIPSNAP2 EXOC3L4 CBS KNG1 BCAP31 AIFM1 BICD2 PPA1 PSMC4 ERP44 CLPB GPS1 RDH11 CTR9 DTYMK COPA RBM14 SLC25A6 SHROOM3 ME2 VARS1 NEMF FSCN1 EIF3CL HNRNPL KIF5A MSN DEK PSMD1 DHFR CPNE7 MRPL23 PFAS ALDH9A1 ALYREF TSR1 MGST3 SERPINA3 DLAT THOC3 RPL32 DCTN3 SCFD1 HPX IGF2BP1 VPS29 BCLAF1 ACADM EIF2S1 RPS10 CLINT1 METTL26 KARS1 TCEA1 FRG1 WDR12 CCAR2 SLCO1A2 IGF2BP2 CWF19L2 MOV10 MIF ST3GAL3 KIF11 SAP30BP PIP4K2B NDUFS1 C3 RAB7A PRPF38B PSMC1 MMS19 PDXP NUDC TUBG1 SEC61A1 QARS1 DLD THUMPD1 SLC25A12 TAGLN2 SRM ZFHX4 HK1 SRSF8 TCERG1 LOC102724023 WDR44 CDK17 NOC4L APOB GRHPR POR NAA10 SND1 RBM4 RBMXL2 MMACHC NONO MSH6 RPN2 ATP6V1A HSPB1 CAP1 RBM27 IGF2BP3 SLC25A3 OXSR1 HDLBP ASNS SF3A2 PSMD11 SRRM1 GNAS DYNC1H1 BAG6 SACM1L HSD17B10 IPO4 NDUFB10 HSD17B4 PTPN13 BABAM1 SNRNP40 AHSA1 DCTPP1 SRPRB ACTR1B CUL4B VDAC3 GC PSMC3 DNAJA2 DDOST KPNA3 MCM7 PCBP3 DDX19B DRAP1 TARS1 H3C1 EIF3B NAP1L1 PRKAR2A ALDH1B1 SCPEP1 MRPS27 PTGES3 ARG1 TECR PSMB3 DDX1 SMC3 C4A NSUN2 PSMB4 DNAJC7 PYCR1 HNRNPF EIF4E DNAJC2 PNN GNL1 UQCRC1 MARS1 RNPEP TXNRD1
Column: 41419_2022_5488_MOESM20_ESM.xlsx-Sheet_1-Only_MS2-circPLIN2
Caption: Supplementary LC-MS Results_Venn diagram_2

Genes (463): RPS11 YWHAG NPM1 SF3B3 FUBP1 TRAP1 ALDH18A1 PRKCSH CSNK2B CCDC124 AIMP2 TCOF1 SHMT2 SNX2 RPL24 SPTAN1 PRDX4 IARS1 TPI1 NHP2 CACYBP HSPA1B PDIA6 VCL CCT3 PDHA1 EIF4H RPLP0 EIF5 AP3M1 RPL17 P4HB CPSF7 PKM GTF2F1 GRPEL1 FKBP4 PTBP1 TUBB EIF4A1 PA2G4 ILF3 EIF3G TMCO1 YWHAE KHDRBS1 PDCD6IP RPL28 PPP1CA ALDOA RPS26 RPL6 VDAC2 RBM39 EIF4B DDX39B PITPNB UBE2V1 RPL21 PNP FEN1 CKMT1A HPRT1 ARPC5 ANP32B APRT MFAP1 FAU DARS1 RPL11 RPL10A FARSA ABCF1 YBX1 RPS3 SNRPA1 RPL18A RANGAP1 MAT2A NACA SSB G3BP1 EIF3E RPL4 AGK RPS5 IMPDH2 EEF1A1 CPSF6 XPO1 EIF5A MDH2 PSMA5 KPNA2 RAB11B AK2 RPL10 ACTB YWHAH FRA10AC1 VCP EMD RPS3A CCT6A ILF2 HNRNPC PHB1 WDR77 ACTN4 RPS16 MDH1 CCT7 MYBBP1A SNRPA DHX9 CBR1 RRP9 DHX15 HNRNPU CANX LBR HSPA4 AKR1B1 SSBP1 SNRPB EPRS1 TPR SFXN1 PPP2R1A XRN2 CCT8 PSMD7 FASN DSP GLOD4 NAMPT CS ATP5MG GOT2 DCD TIMM44 LUC7L3 RPN1 ATP5F1B LDHA SF3A1 EFTUD2 SETSIP PSMA3 PPM1G EIF3F HBA1 MCM2 HRNR NUDT21 GLRX3 RPL27A CLTC PRPS1 LAMP2 YWHAB NOP58 ANXA5 HNRNPAB SRP19 ANXA11 U2AF2 ADSL RPL18 SERPINB12 STRAP SNRPB2 PSMB6 RPS23 HARS1 DDX46 NUCLEOLIN LUC7L RPL23A CCDC47 RPSA EIF5B VDAC1 ARF4 RPL8 EIF3I MCM6 GSTO1 YARS1 ATAD3B PSMB5 SEC63 PGM1 CAND1 RPS18 PPIA SF3A3 H2BC12 RPL34 PSMC5 PDCD6 GART ATIC KPNB1 PSME3 PSMD13 LUC7L2 RPS8 LOC102724594 RPL36A LDHB APOA1 YWHAZ EIF4G1 EIF4A3 RPS25 ANP32E H4C1 TUFM CCT5 SUPT16H KHSRP C1orf35 MYH9 RO60 RPL22 CAPZA1 RBM26 ALB TMED9 MRTO4 DCAF11 NUCKS1 MT-CO2 TXNDC5 RPL12 ZRANB2 XRCC6 UBE2M AHSG GTF2F2 ENAH ACLY MRPS23 RUVBL2 GSTM2 PDIA3 U2SURP HSPA8 SRSF1 NPEPPS PRPF6 AP3S1 PGAM1 YWHAQ H1-3 HSP90B1 PSMA6 PEBP1 CCT2 IPO5 GAPDH BTF3 CDK1 HBD AHCY NDUFS2 OLA1 SUB1 XRCC5 UCHL1 TRIM28 S100A8 TCP1 ST13 PPIL4 MYG1 RAB12 PRDX6 PHB2 PSMA1 GSTP1 PRDX2 CFL1 STOML2 GLUD1 HADHA GPKOW CYCS PDHB LRRC59 EIF3A PPIB HMGB3 SEPTIN11 RAN HSP90AB1 AP3D1 DNAJB1 FABP5 MARCKSL1 PAICS BTF3L4 RPL15 RPS19 ECH1 NME1 RPS2 RPS17 PSMA4 MTHFD1 EEF2 ATP5F1A IMMT SNRNP200 HSPE1 RPS4X TXN RACK1 PGK1 DDB1 RPL31 HMGB1 PRMT5 PRPF8 PABPN1 DDX5 HNRNPK HNRNPA1 RPL29 NOLC1 RPS9 SNRPC HNRNPA3 DHX16 RPS20 ATP5PO RAB5C PHGDH RPL27 PRKDC ARCN1 EIF3H HSPA5 HNRNPM LANCL1 TLN1 RPS13 ENO1 ATP1B3 AZGP1 RPL14 NSRP1 SNRNP70 JUP DLST PSMD14 RPL7A LSM14A PDIA4 RARS1 RBBP4 RPL3 PFN1 GSTM4 RANBP1 DDX21 HNRNPH1 SSR1 FBL GSTA4 MCM3 PRDX1 UBE2L3 IQGAP1 ELL PRDX3 RPL13 EEF1G HADHB CFAP20 SFPQ CSNK2A1 RRP1 CALR MAPRE1 RNH1 SRP14 HSP90AA1 FARSB GNB3 BZW1 PCNA ZNF207 RPS27A IDH2 RBM17 TMPO GSTM3 CTPS1 PABPC1 PUF60 EEF1B2 UBA1 SF3B1 PLS3 LETM1 HNRNPA2B1 CTSD HNRNPD RPL26 GPI STIP1 SERBP1 LRRC47 RPS14 DKC1 DSC1 PARP1 SF3B2 SEPTIN7 ACTC1 RPS7 PGAM5 DDX41 EIF2S3 ATP1A1 NME2 CKAP4 ERP29 RAP1B HMGB2 CCT4 OAT CA2 FAF2 LRPPRC EIF2S2 HNRNPR GLO1 UBE2NL CKB PSMD3 TUBA1B EZR STMN2 RUVBL1 RPS6 SLC25A5 H2AX PGD RCC2 HSD17B12 TNPO1 HSPA9 RAB21 LAP3 GANAB PES1 AASDHPPT HSPD1 ATP5PB PCBP1
Column: 41419_2022_5488_MOESM20_ESM.xlsx-Sheet_1-MS-Vector_AND_MS2-circPLIN2
Caption: Supplementary LC-MS Results_Venn diagram_2

Genes (633): CA2 HADHA CFAP20 ELANE NUMA1 RPL21 MAT2B HSP90AB1 CLIC4 HBA1 HDGF TXNDC17 HNRNPM SPTAN1 SMC2 PSMA1 RPL18 CCDC47 CPSF7 ZRANB2 HNRNPA3 ZNRD2 NDUFS5 RPL13 BTF3L4 PPIL4 DARS1 FLNA C1QBP RPLP2 ARF3 EEF2 DNAJB1 RPS17 EIF2S3 H2AX GSN NPM1 TIMM44 GLUD1 CCT7 SERPINB12 VCL PSMA6 HNRNPA2B1 SNRPB RPS18 MATR3 SOD2 HNRNPA1 PPIF TXNDC5 EEF1G NUDT1 EIF5A MYBBP1A TUFM RARS1 ATP5ME DCAF11 PUF60 EIF4G2 PSMD14 MARCKSL1 PHB1 PDCD6 FAM162A VDAC1 RPS20 ALDH18A1 RPLP0 LTF PNP DDX5 HNRNPAB NOLC1 HARS1 TRAP1 CFL1 GLO1 UBE2L3 PRPS1 PCBP1 ECH1 RPL34 ANP32B PTGR1 MYL6B RPS23 CCT8 RRP1 AGK PHB2 YARS1 RPS5 CANX COX6B1 CAPZA1 RPS25 NUCKS1 BTF3 HSPD1 ATXN2L EMD FRA10AC1 RPL4 ARPC5 EPRS1 PES1 MCM3 HBD ERH CTSD ALB DDRGK1 PRKCSH MYH9 RPS19 DDX41 PRDX4 CKAP4 UBE2NL EIF3F PSMA5 XRCC6 VDAC2 TAF15 TUBB2B PTBP1 RBBP4 SNRPB2 IDH2 PKM SNRNP200 FKBP1A RPS8 RPS27 AK2 RPL26 GART LMNA ATIC PRDX1 CYCS TLN1 NACA SFXN1 MTHFD1 U2AF2 CKB RPL39 CSNK2A1 SFPQ CCT6A RPL27A SETSIP DDTL SEC63 GLRX3 PTPMT1 SNRPC CYB5R3 BZW1 HMGB3 DCTN2 PPA2 HSPA9 RNH1 RBM17 RPS26 STOML2 PABPC1 HMGB2 HPRT1 GDI1 MDH2 TPM3 RPS4X DKC1 RPL22L1 TPI1 L1CAM SNRNP70 PPIA LIN7A SNRPA1 RNF2 GSTM3 SLC25A11 SNTB2 CPSF6 HNRNPR SCAMP2 RPL10A PSMB6 RPS3A CAPRIN1 FEN1 IMMT HSPA5 STRAP YWHAB LBR ARHGDIA EZR ALDH2 PDCD6IP VIM TMCO1 THRAP3 KHSRP HSPE1 SRSF1 SF3A1 HDGFL2 ATP5F1A MRPS34 RPL22 RANGAP1 ACAT1 TUBA1B SERPINH1 WDR77 RBM39 SEPTIN7 PCBP2 SLC25A5 EEF1D RCC2 ACLY TPR TMEM109 RPS14 SUB1 ATP5F1B RPL24 PSME3 YWHAE RPL8 SSBP1 UBA1 EIF3E HSP90AA1 SKP1 RPL38 EIF5 RPSA CCDC124 S100A6 JUP EIF4G1 LETM1 SHMT2 RPS21 ATP5PO EEF1E1 HYOU1 RAN LSM14A GSTT4 HNRNPU DDX46 TIMCC POLR1C GOT2 SNU13 GSTM4 ATP5PB AP3D1 PPIB RPL35 NSRP1 LUC7L2 RACK1 CAND1 AZGP1 G3BP1 SSB MOB1B FNDC3B DHX16 DDX21 RPL35A DHX9 UQCRHL PRKDC ZNF217 GNS NMT1 P4HB LANCL1 NUDT21 YWHAZ PSMA4 ETF1 AP3S1 COX6C XRN2 PSMD13 LRRC47 MRTO4 EIF4B FKBP3 HNRNPH1 NPEPPS H4C1 PGRMC1 EIF4A1 CHMP4B GTF2F1 MARCKS CCT2 CCT3 DDB1 SNRPA IARS1 EIF4H AHSG ABCF1 SSR1 U2SURP UFC1 SNX2 ELL FUBP1 TDRD5 UBA2 HNRNPDL RPS13 PGM1 RUVBL2 C1orf35 ARF4 UBE2M ST13 STIP1 VCP NDUFS2 MTERF3 RHOC PRDX2 AASDHPPT APOA1 NME2 TMA16 RPL36A RPS11 FABP5 FAF2 SCP2 PDHB GPKOW GSTO1 EIF3H AKR1B1 PGD PRDX3 RUVBL1 MAT2A YWHAQ RANBP1 EIF3A GTF2I PGK1 RO60 IPO5 AHCY PSMA7 PAICS RPL13A SARNP EFTUD2 SRP19 PSAT1 FAU YWHAG GAPDH RAB12 DSP SF3A3 FKBP4 LRPPRC CALR DHX15 GRWD1 GPI LDHA RPS9 RPL14 ZNF207 RPL28 CSNK2B RPN1 ACTN4 SF3B3 NME1 LUC7L MYG1 DLST PSMD3 PHGDH PPP1CA ATP5F1D GLOD4 COA3 GTF2F2 RTN4 SF3B2 HSPA1B EIF3I DCD ATAD3B LMAN2 RAP1B ILF3 PARK7 ARPC4 FASN DDX39B RPL23A NHP2 CACYBP KHDRBS1 NAP1L4 PEBP1 UCHL1 RBM26 RPL27 HRNR XPO1 CBR1 RPL18A HSPA8 GSTP1 ATP5MG MTDH EIF2S2 RPS28 ERP29 TXN PPP2CB H2BC12 TUBB4B XRCC5 PDIA4 BZW2 SRSF4 RAB5C SRP14 PRPF8 CDC37 RPL9 HNRNPK RPL31 ARCN1 AP3M1 ALDOA EIF4A3 ARHGAP1 NUCLEOLIN ACTR3 YWHAH NDRG1 SAR1A AIMP2 PSMA3 MDH1 MRPS23 PLS3 PSME1 PDHA1 RPS3 SLC25A13 RPL3 HSD17B12 HSPA4 TBCA STX12 RPL29 PHF5A CTPS1 PTMA MTCH2 LMNB2 UBE2V1 IDH1 OLA1 NASP DDX17 GSTM2 PDAP1 S100A8 MFAP1 SERBP1 G3BP2 PRPF6 PRMT8 ACP1 EIF5B FARSA PSMC5 HNRNPD RABL6 LOC102724594 ENO1 PGAM1 ERAP1 RPS2 TMX1 ILF2 TKT PSMD7 RCC1 PRDX6 PSMB1 RPS12 PARP1 LAMP2 SUPT16H HNRNPC H1-3 CDK1 GALK1 TNPO1 STMN2 CLTC SEPTIN11 NOP58 ANXA5 ACTB PABPN1 KPNB1 TRIM28 RPL19 GATAD2A ATP1A1 OAT RPS7 DSC1 DNAJC8 FBL TCP1 CKMT1A RAB11B GANAB PPM1G HSP90B1 ANP32E TCOF1 LAP3 MT-CO2 EEF1B2 CCT5 KPNA2 MAGED2 HADHB PSMC2 CCT4 MRPL17 HINT1 YBX1 ENAH HEXIM1 HSPH1 LUC7L3 RPS27A ACTC1 HMGB1 RPS15A SNRPD2 LRRC59 APRT PDIA3 FARSB RPL11 PSMB5 SLIRP RPL6 RPL30 PGAM5 ATP1B3 COX4I1 ANXA11 MRPL12 PCNA RPL15 LMNB1 GSTA4 RRP9 RPL17 LDHB RPS16 GNB3 MAPRE1 PRMT5 PFN1 SF3B1 MCM2 GRPEL1 RPL10 PPP2R1A DEFA1 LYZ TUBB RPS6 CDC42 IMPDH2 SLC3A2 NAA15 RPL7A SPTBN2 RAB21 SOD1 PA2G4 VAMP1 H2BC11 SRSF7 IQGAP1 RPL12 TMED9 PITPNB CS SRSF2 ADSL EEF1A1 TMPO TALDO1 NAMPT EIF3G MCM6 STAU1 PDIA6 CHCHD3
Column: 41419_2022_5488_MOESM17_ESM.xlsx-Sheet8-Gene_Name
Caption: Supplementary LC-MS Results_MS2_Vector_2

Genes (514): PRPF8 NSRP1 ATP5MG HSPA9 C3 RNH1 TPI1 HSPA8 EIF2S1 SUPT16H MFAP1 ST13 ATP5PO RAP1B KPNA2 SLC3A2 RPL4 ALB CCT8 STAT1 ARG1 CCT3 HPRT1 TPR FTH1 NDRG1 RPS19 BZW1 EDC3 HBA1 RAB7A HSPA5 MAPK1 VAMP3 EIF1AY YWHAH NUDT21 RRP1 MAPRE1 PPP2R1A HDGF TMSB4X CTPS1 DSTN RPS9 SERPINH1 ACTR3 HNRNPAB LRRC59 ALDOA DARS1 DDX39B SUB1 PFN1 TKT DDX41 HPX SF3A1 OAT HP LUC7L2 VCL LMAN2 U2SURP PGK1 THRAP3 CALML5 H1-5 CA2 RHOC TRIM28 DHX9 SNRPB2 SSB CAPRIN1 HLA-DRB1 PRDX6 CBR1 BTF3L4 ACAT1 HNRNPL GSTO1 RPSA ELL APMAP HBB H1-10 API5 CDC42 SH3BGRL3 DDX54 RPS11 CPSF7 FLNA RPL10A S100A8 RPN1 SAR1A FGB PPIF SNX3 PLS3 SRSF1 TBC1D10B EEF2 EIF2S2 RPL7 TUBB CISD2 ZRANB2 ATP5F1B RPL11 ASAH1 SRSF2 PPM1G CCT7 SLC25A3 PSMC1 IMMT RAB35 SKP1 DYNLRB2 MDH1 EDF1 PRDX2 SPTBN1 CCT2 TIMM44 RUVBL2 PARP1 DLD PKM SERBP1 MYL6B SNRPD3 RPL36 RPL28 PSMD11 DEK EEF1A1 DECR1 HLA-A RAB21 UBE2M KLHDC4 ANKRD26 HNRNPK ARGLU1 RPL29 H2BC12 PDIA6 PSMB6 RPLP0 SERPINA1 SNRPC HSP90AB1 HSPD1 EEF1D COTL1 CSNK2A2 EIF4A1 PABPC1 RPS14 HSPH1 SHMT2 ANXA2 RPS3A RPS27A HNRNPU UBE2NL RPL12 PRDX1 FGA MT1G ERH PRDX3 DEFA1 TRAP1 DCD YWHAZ HSPA4 HSPE1 LMNA LGALS1 HSP90AA1 ATP1A2 RPS4Y1 HNRNPA1 LDHA SNRPA RPL19 HLA-DRB5 TUBA1B AZGP1 UBA1 SF3B3 PNP PDIA4 P4HA1 HMGB3 GRB2 CCT4 EIF3E RBMX KHSRP NOLC1 PRPF6 NUCLEOLIN DDX23 NPM1 HACD3 LDHB YWHAB LTF ACLY HSP90B1 CFL2 RDH10 RPL22 PIR MDH2 RPL17 PRKCSH DCTPP1 RPL35A CLTC HNRNPA2B1 PDCD10 PSMA4 LAP3 SPCS3 SNRNP200 GNB2 DYNC1H1 CNBP VDAC2 CDC37 ATXN2L SET S100A11 CCT6A VDAC1 GNL1 CALR GANAB PRMT5 RPS3 RBM17 NUMA1 HMGB1 PABPN1 RPS2 SLC25A11 RPS23 TXN ARF4 EFTUD2 RPS17 GAPDH GDI1 PITPNB GGCT P4HB LUC7L PAICS H2AX TALDO1 SPTAN1 RANBP1 LRPPRC H4C1 PRDX4 CS AP3M1 GSN G3BP1 SUMO3 SRRM1 RAN PCBP1 PLPBP ARL8B PRPS1 GLOD4 POR IDH1 EIF3CL BZW2 RPL35 DLST SRSF7 DDX17 MPO ENO1 YWHAG RPL13 FRA10AC1 COPS5 SDHA RPS5 CDK11B SNRNP70 SLC25A5 SAMHD1 RPL13A HNRNPM UBE2V1 CTSD PA2G4 EEF1G RPS6 PSMD13 ARPC5 ALDH1A2 PTBP1 RAB1A CTSS NME1 GSTM1 HRNR HDGFL2 FKBP3 CAPG THUMPD1 SERPINB1 HADHA COX6B1 VCP JUP CLPB RPL10 CNN3 FUBP1 MYH9 YWHAE AK2 FLG2 RPL6 PARK7 CD36 LSM14A CAT RPL31 PSMB4 RPL34 RPL27A PDCD6IP TMA16 EZR RPS13 EIF4A3 RAB5C PPIL4 TXNDC5 PHB1 SSBP1 RAB14 GSTA4 ATP5F1A CCDC124 ADSL DDRGK1 EMD MAP4 CKMT1A ABCA10 PHGDH CHMP4B NDUFB10 CLIC1 RPL8 STMN2 H1-2 DDX46 TNPO1 PUF60 CAP1 AHCY ADRM1 GPI AHSG G6PD RPL18 SNX2 ANXA1 PSMC4 RTCB HSPA1B ANXA5 YWHAQ TCOF1 PGD CYCS B2M RPL18A CCT5 DDB1 HSPB1 RCC2 ADAR ASS1 YBX1 FGG H1-0 SF3B1 PDIA3 ATP1A1 CRABP2 LOC102724594 ACTB FKBP4 EEF1B2 S100A6 APRT RPL23A TUFM GSTM2 CPSF6 GSTP1 USP5 LGALS3BP PSMA6 RBM39 VIM SEC63 RPS18 PPIA CA1 DHX16 EIF5 PGAM1 PSME2 TBC1D10A MARCKSL1 ZNF207 CTSB C1orf35 PSMA3 PPIB LUC7L3 RPL7A SF3B2 AP3D1 ACTN4 RARS1 XRCC5 CYC1 PSMA7 CLINT1 PCNA GTF2F1 CAPZA1 NUDC CPNE3 UBE2L3 ATP6V1A PRKDC NACA TUBAL3 PDIA5 ECH1 LSM4 CKAP4 PEBP1 YARS1 TUBB2B TF SRSF6 APOD PSMA5 TYMP RPL27 XRN2 SEPTIN7 SFPQ RRP9 SNRPB SFXN1 HSD17B12 UQCRC2 PSMD7 TMPO KPNB1 CFL1 FABP5 U2AF2 TMEM201 KHDRBS1 FIP1L1 EIF3H SNRPD2 GOT1 GOT2 TBCB SND1 DSP STIP1 HNRNPC LANCL1 RAB11B RACK1 GLUD1 AIFM1 ILF3 CDK1 ABCF1 GTF2F2 MTHFD1 GSTM3 PHB2 PES1 DKC1 SEC61B NAA15
Column: 41419_2022_5488_MOESM15_ESM.xlsx-Sheet6-Gene_Name
Caption: Supplementary LC-MS Results_MS2_Vector_1

Genes (229): PSMD12 NME2 FASN FAF2 MAT2A RAB12 SF3A3 SGO2 MRTO4 RING1 CACYBP SLC1A5 ARPC2 RPS27 EIF2S3 RABL6 GLO1 SMC2 SRP72 LARS1 SMC1A RPS12 MAGED2 PPP1CC MCM6 RBM26 GMPS GRPEL1 DCTN2 NCAPD2 NOP58 ILF2 H2AZ1 CSDE1 SLC7A6 FARSB ALDH18A1 HSPA1L GSTM4 DCAF11 EIF5A PSME3 IMPDH2 NAMPT NMT1 SNRPA1 RPL15 PCSK7 RPLP2 RPL26 AKR1B1 PGRMC1 TGM3 ERLIN1 RPL36A TRA2B USP14 SARS1 HARS1 PSMD3 NDUFS2 NDUFA9 FBL MATR3 TMX4 GNB3 RPS8 ATIC RPUSD4 MBNL1 HBD APP NPEPPS GPATCH8 PRPS1L1 ANP32B TCP1 RANGAP1 EIF4B TLN1 CFAP20 MCM5 HNRNPDL FARSA BSG CKB CLPP EIF3A CAND1 RBBP4 PCBP2 NTPCR SNRPD1 GTF2I EIF3G ATAD3B EIF4G1 GSPT1 RRM1 RPS16 LRRC47 RPL14 RPS7 CHCHD3 UCHL5 APEX1 PDCD6 CDKN2A IDH3A TLN2 ANXA11 WDR77 XPO1 MT-CO2 CSNK2B NASP RUVBL1 SERPINB3 CANX TPM3 EIF3I HNRNPUL1 TMED10 FEN1 LETM1 SEPTIN11 RRS1 HADHB SRP14 RFC4 GLRX3 SRP68 CTNND1 TMEM33 PDHB ERP29 HNRNPD SYNCRIP RNASE4 RPL3 GART NUP210 ATP1B3 COX4I1 MYH10 RPL30 ARL3 ANKRD12 DPM1 NUP160 MRPL9 DHX15 PSMA1 DDX5 PBRM1 RPS25 PSMC5 STRAP CSNK2A1 CSTF3 SUGT1 MRPS34 HNRNPH1 TAF15 TMED9 HSPBP1 UBA2 IPO7 EPOR HSPA4L HMGB2 RPL39 OLA1 ACTC1 TMX1 SMC4 B4GALT1 MRPS2 EIF3F PDHA1 SBDS CPOX AGK ETFB ATP5IF1 MCM3 CLIC4 RPS26 EPRS1 ACP1 CDC37L1 MCM2 CAD IPO5 DDX21 RPL9 SEPTIN9 STOML2 GALK1 AP3S1 PSMD14 BTF3 LBR RPL21 LPL RPS20 IARS1 MIA3 HAT1 SF3B4 ARHGDIA POLR2H MT-ATP6 RO60 PPP2R2A ETF1 MERTK RPS4X EXOSC3 COPG1 XRCC6 PSMB5 ARCN1 HNRNPR TMCO1 TP53BP2 MRPS23 RPL24 GRWD1
Column: 41419_2022_5488_MOESM21_ESM.xlsx-Sheet_1-Only_Only_MS2-circPLIN2-1
Caption: Supplementary LC-MS Results_Venn diagram_3_intersection

Genes (140): THUMPD1 SLC25A6 PFAS APOB HSD17B10 CLINT1 TSR1 HSPB1 PRPF38B FSCN1 ZFHX4 CUL4B KIF11 PNN GNAS NONO CCAR2 NDUFS1 RBM27 NAA10 DHFR DNAJC2 NAP1L1 SAP30BP IPO4 ST3GAL3 KNG1 EIF3CL TXNRD1 SDHA SACM1L SNW1 HSD17B4 CTR9 ATP6V1A VARS1 MMS19 CSE1L C4A DDX3X WDR44 CAP1 BCAP31 PSMC1 RFC5 EIF1AY TWF1 CPNE7 RPS10 PCBP3 NUDC SND1 CYC1 QNG1 SEC61A1 PYCR1 DLD RPL32 HPX PSMC3 SHROOM3 GC TAGLN2 GNL1 GRHPR RPL7 CLPB GPS1 SRRM1 DYNC1H1 KLHDC4 SRM RAB7A KIF5A PABPC4 CDK11B NOC4L SCPEP1 NSF PIP4K2B VPS29 DCTN3 QARS1 EIF4E CDK17 NDUFB10 SSRP1 PRKAR2A MIF AIFM1 HNRNPF SLC25A3 CWF19L2 DEK ORM1 TBCB MOV10 BABAM1 HMGCS1 TECR MSH6 SCFD1 ZYX DRAP1 BICD2 PSMD11 PSMD1 RBMXL2 DCTPP1 DDX19B NOP56 BAG6 NUP205 NIPSNAP2 PSMB4 BCLAF1 MGST3 PDIA5 FRG1 C3 PTGES3 MMACHC SMC3 PSMC4 ERP44 SERPINA3 ARG1 SLCO1A2 POR HNRNPL DNAJA1 RDH11 RTN3 PTPN13 PDXP OXSR1 MRPL23 TMEM198 EIF2S1 DTYMK
Column: 41419_2022_5488_MOESM21_ESM.xlsx-Sheet_1-Only_Only_MS2-circPLIN2-2
Caption: Supplementary LC-MS Results_Venn diagram_3_intersection

Paper: PMC9734136 (part 1 of 2)
